Paper: PMC4814251
Source: Rummagene, which extracts columns of genes from supplementary tables. Genes are given as human symbols even where the study used another organism, and not in the table's order.

Column: CAS-107-274-s002.docx-0-Gene
Caption: Data S1. Supplementary material  Click here for additional data file
Genes (5): CTNNB1 CDH2 CDH1 VIM ACTB
